Paper: PMC2222245
Source: Rummagene, which extracts columns of genes from supplementary tables. Genes are given as human symbols even where the study used another organism, and not in the table's order.

Column: 1471-2350-8-74.nxml--Name
Caption: Of the **1**  Genes identified in a 1.2 Mb linkage region of chromosome 5q31DDX46Corf14PCBD2CATSPER3PITX1H2AFYDCNP1TIFABNEUROG1CXCL14IL9FBXL21LECT2TGFβ1SMAD5TRPC7
Genes (13): CATSPER3, CXCL14, DCANP1, DDX46, IL9, LECT2, MACROH2A1, NEUROG1, PCBD2, PITX1, SMAD5, TIFAB, TRPC7
